Paper: PMC3378903
Source: Rummagene, which extracts columns of genes from supplementary tables. Genes are given as human symbols even where the study used another organism, and not in the table's order.

Column: gks145.pdf-1-mir-130a; gks145.nxml--mir-10a
Caption: The remainder of the tested clones had no insert in the Topo TA vector (**Table 1**)  Identity and frequency of targets isolated for mir-10a and mir-130aNameSTMN2KATNA1CRMP1HoxA1
Genes (6): CYP27A1, KIFAP3, MAFB, MITD1, PRR14, TPT1
